Paper: PMC2941803
Source: Rummagene, which extracts columns of genes from supplementary tables. Genes are given as human symbols even where the study used another organism, and not in the table's order.

Column: v1.xml-Table_2-Symbol
Genes (9): ATP5PF, F10, F11, F2, F3, F5, F7, F8, F9
